Paper: PMC3679536
Source: Rummagene, which extracts columns of genes from supplementary tables. Genes are given as human symbols even where the study used another organism, and not in the table's order.

Column: v1.xml-Table_3-Toll-like_receptors
Genes (7): TLR1, TLR2, TLR4, TLR5, TLR6, TLR7, TLR9
